Source: Rummagene, which extracts columns of genes from supplementary tables. Genes are given as human symbols even where the study used another organism, and not in the table's order.

Genes (6): CYP1A2, CYP2C19, CYP2C8, CYP2C9, CYP2D6, CYP3A4
Column: v1.xml-Table_4-Unnamed_0

Paper: PMC11774566
